Paper: PMC9986671 (part 24 of 57)
Source: Rummagene, which extracts columns of genes from supplementary tables. Genes are given as human symbols even where the study used another organism, and not in the table's order.

Column: 41598_2023_30892_MOESM3_ESM.xlsx-GSE36980-Unnamed_64
Caption: infection (Fig. 1a and Supplementary 1). Pathway Analysis of upregulated genes showed AGE-RAGE and p5**3**  Supplementary Information 3
Genes (19): ACTR3 ADCYAP1 ALAD CDC5L CRIP2 CSE1L ILF2 IP6K1 LTV1 MRPS12 NMRK1 NUDCD3 PTPRO RAB6A SKIL SMAP2 TACO1 TBC1D13 XTBD1

Column: 41598_2023_30892_MOESM3_ESM.xlsx-GSE36980-Unnamed_65
Caption: infection (Fig. 1a and Supplementary 1). Pathway Analysis of upregulated genes showed AGE-RAGE and p5**3**  Supplementary Information 3
Genes (18): ACTR1A ATRX DVL2 EXOG GLRA2 GRIK3 MATCAP2 MORF4L2 NEDD8-MDP1 NEK9 NUDT2 OLFM3 OPA1 PCID2 PTMA SKIL SRD5A1 TRIM32

Column: 41598_2023_30892_MOESM3_ESM.xlsx-GSE36980-Unnamed_66
Caption: infection (Fig. 1a and Supplementary 1). Pathway Analysis of upregulated genes showed AGE-RAGE and p5**3**  Supplementary Information 3
Genes (18): ACTR8 AP2M1 ATP6V1H ATPAF1 EIF2B4 EIF4A2 ENC1 FBXW11 GLRA3 HPS5 MRPL9 NHP2 OGFOD1 PINK1 PLXNA4 SDF2 SLC9A7 TRIM28

Column: 41598_2023_30892_MOESM3_ESM.xlsx-GSE36980-Unnamed_67
Caption: infection (Fig. 1a and Supplementary 1). Pathway Analysis of upregulated genes showed AGE-RAGE and p5**3**  Supplementary Information 3
Genes (19): BNIP3L CAB39 CACYBP CCNL2 CDC26 COX8A DHDDS ERRFI1 ETF1 FBXO33 IFNAR1 KCNF1 MOAP1 MRPS21 NAGK SLC17A6 SLC9A9 YARS1 YDJC

Column: 41598_2023_30892_MOESM3_ESM.xlsx-GSE36980-Unnamed_68
Caption: infection (Fig. 1a and Supplementary 1). Pathway Analysis of upregulated genes showed AGE-RAGE and p5**3**  Supplementary Information 3
Genes (19): ACTB ACTN1 AKIRIN1 ANO6 CACYBP CAP1 DGAT1 DNAJB11 FBXO31 GAPDH GNAI2 NCDN NPTXR RAB5B ROCK2 SUCLA2 TBC1D22B TMEM132B UBE2B

Column: 41598_2023_30892_MOESM3_ESM.xlsx-GSE36980-Unnamed_69
Caption: infection (Fig. 1a and Supplementary 1). Pathway Analysis of upregulated genes showed AGE-RAGE and p5**3**  Supplementary Information 3
Genes (19): BCS1L CREBL2 ELOA ESRRG FAM53C GPR158 KPNB1 MMEL1 MRPS21 NDUFB3 OCIAD1 PLAA RCHY1 STK25 SUB1 TFB2M TRAPPC4 UBALD1 ZBTB11

Column: 41598_2023_30892_MOESM3_ESM.xlsx-GSE36980-Unnamed_70
Caption: infection (Fig. 1a and Supplementary 1). Pathway Analysis of upregulated genes showed AGE-RAGE and p5**3**  Supplementary Information 3
Genes (18): CACYBP EIF4H FAM32A FBXO34 FBXO42 GABBR2 HPS5 HTRA2 OSBP2 PIEZO1 POLR2H PTEN PTMA RBX1 SPRYD7 SYNJ2 TRIM37 TTBK1

Column: 41598_2023_30892_MOESM3_ESM.xlsx-GSE36980-Unnamed_71
Caption: infection (Fig. 1a and Supplementary 1). Pathway Analysis of upregulated genes showed AGE-RAGE and p5**3**  Supplementary Information 3
Genes (19): ACLY BSN CRIP2 DAB1 DDHD2 EIF1AD EPC2 FEM1B FUNDC2 GABRA1 KHDRBS3 KLHL2 NEU1 PTMA SAE1 SYNJ1 TFB2M TIMM50 UPRT

Column: 41598_2023_30892_MOESM3_ESM.xlsx-GSE36980-Unnamed_72
Caption: infection (Fig. 1a and Supplementary 1). Pathway Analysis of upregulated genes showed AGE-RAGE and p5**3**  Supplementary Information 3
Genes (19): ATP5PD CA10 CAMK2N1 CCDC92 CCNL2 EXOG FAM32A FBXO41 IMMT MRPL2 MRPS35 PLD2 PLEKHM3 RHEB SARAF SRSF5 STIP1 USP32 VEGFA

Column: 41598_2023_30892_MOESM3_ESM.xlsx-GSE36980-Unnamed_73
Caption: infection (Fig. 1a and Supplementary 1). Pathway Analysis of upregulated genes showed AGE-RAGE and p5**3**  Supplementary Information 3
Genes (19): CCNL1 CCNYL1 EGR3 FBXL14 FBXO9 GAD1 IGSF21 KCNK9 KPNB1 LHFPL4 NECAP1 PPP1R13L RNASEH1 SKIL SLU7 SPRED1 SSNA1 TTBK2 TUBGCP4

Column: 41598_2023_30892_MOESM3_ESM.xlsx-GSE36980-Unnamed_74
Caption: infection (Fig. 1a and Supplementary 1). Pathway Analysis of upregulated genes showed AGE-RAGE and p5**3**  Supplementary Information 3
Genes (18): AGGF1 AKIRIN2 ARL15 ATP5F1B CELF4 COX5B GDPGP1 KLHL2 MKRN2 MRPS15 NECAP1 NPTX1 SUCLA2 SUMO3 TRIM23 TTC9B TXNDC9 UBE2Q1

Column: 41598_2023_30892_MOESM3_ESM.xlsx-GSE36980-Unnamed_75
Caption: infection (Fig. 1a and Supplementary 1). Pathway Analysis of upregulated genes showed AGE-RAGE and p5**3**  Supplementary Information 3
Genes (17): AARS1 CDC34 CNTNAP1 DYNC1H1 ELOA GAD2 GOT2 NCK2 NMNAT2 NPTX2 PAK1IP1 PEF1 SNAP29 TTC23 UBE3A XTBD1 YWHAQ

Column: 41598_2023_30892_MOESM3_ESM.xlsx-GSE36980-Unnamed_76
Caption: infection (Fig. 1a and Supplementary 1). Pathway Analysis of upregulated genes showed AGE-RAGE and p5**3**  Supplementary Information 3
Genes (18): CREM EIF4G1 ELOC ETS2 HSP90AB1 KCNK3 LRRC4C MRPS12 NPTN PER2 PEX19 PMEPA1 PPA1 STXBP5L TNFAIP1 TRIB1 TSPAN17 YAF2

Column: 41598_2023_30892_MOESM3_ESM.xlsx-GSE36980-Unnamed_77
Caption: infection (Fig. 1a and Supplementary 1). Pathway Analysis of upregulated genes showed AGE-RAGE and p5**3**  Supplementary Information 3
Genes (19): ACTB ACTR3 AP2A1 GET4 HSP90AB1 IGF1R KCTD13 KITLG LASP1 MBIP NAT14 NUMBL OCIAD1 PEX13 PTEN RAB3C SLC36A1 TTC1 ZBTB18

Column: 41598_2023_30892_MOESM3_ESM.xlsx-GSE36980-Unnamed_78
Caption: infection (Fig. 1a and Supplementary 1). Pathway Analysis of upregulated genes showed AGE-RAGE and p5**3**  Supplementary Information 3
Genes (17): ACTR1A ARRB2 ATXN10 BCAS3 ENTPD6 GNPTAB KCTD16 KLF10 MRTFB OGDHL OTUD6B PEX13 PIK3R1 SRD5A1 TFAP4 TMEM120B WBP11

Column: 41598_2023_30892_MOESM3_ESM.xlsx-GSE36980-Unnamed_79
Caption: infection (Fig. 1a and Supplementary 1). Pathway Analysis of upregulated genes showed AGE-RAGE and p5**3**  Supplementary Information 3
Genes (18): AGGF1 API5 BBS7 BRPF1 CERS6 FAM3C GSPT1 KLHL7 MKKS NRG3 PEX26 PPIC RUNX2 SCRN3 SLC36A1 SLC8A2 SUMO1 TMEM63B

Column: 41598_2023_30892_MOESM3_ESM.xlsx-GSE36980-Unnamed_80
Caption: infection (Fig. 1a and Supplementary 1). Pathway Analysis of upregulated genes showed AGE-RAGE and p5**3**  Supplementary Information 3
Genes (19): AP1G1 ATP5F1B BDNF BPNT2 DHX9 ETV5 GOT1 HSDL1 KIAA1958 KIF1B NDUFAB1 PCID2 RAD23A RPH3A RTN3 SDF2 SNRPD1 UHMK1 WDR7

Column: 41598_2023_30892_MOESM3_ESM.xlsx-GSE36980-Unnamed_81
Caption: infection (Fig. 1a and Supplementary 1). Pathway Analysis of upregulated genes showed AGE-RAGE and p5**3**  Supplementary Information 3
Genes (19): BRINP2 CARS1 CCT3 CDC26 COX8A ETF1 GALT H2AZ1 HIVEP2 HPS5 ITGA6 MYCBP2 PREB SNAP25 TACO1 TNPO2 TNR TTC7B UPP1

Column: 41598_2023_30892_MOESM3_ESM.xlsx-GSE36980-Unnamed_82
Caption: infection (Fig. 1a and Supplementary 1). Pathway Analysis of upregulated genes showed AGE-RAGE and p5**3**  Supplementary Information 3
Genes (18): ADAM15 BCAS2 BCAT1 CIITA FAM3C FBXO3 FBXO33 IQSEC1 MMADHC MRPS21 OTUD5 PPFIA3 STARD3NL TOP1 TTBK2 UTP18 VTA1 YAF2

Column: 41598_2023_30892_MOESM3_ESM.xlsx-GSE36980-Unnamed_83
Caption: infection (Fig. 1a and Supplementary 1). Pathway Analysis of upregulated genes showed AGE-RAGE and p5**3**  Supplementary Information 3
Genes (18): ATP6V1C1 CACYBP CALM3 CAND1 CHRNB2 DCK EPC2 GAPDH GSK3A HIVEP2 KCNK9 METTL17 MRPS2 PCID2 PPM1H SNAP25 TACO1 USB1

Column: 41598_2023_30892_MOESM3_ESM.xlsx-GSE36980-Unnamed_84
Caption: infection (Fig. 1a and Supplementary 1). Pathway Analysis of upregulated genes showed AGE-RAGE and p5**3**  Supplementary Information 3
Genes (18): ATP6V1C1 CAAP1 CACYBP GAK GRB2 HSD3B7 HSP90AB1 JAKMIP1 KLF16 ONECUT2 PUS3 SDHC SLC25A6 SMARCA4 TBC1D22B TTC23 UBE2A YDJC

Column: 41598_2023_30892_MOESM3_ESM.xlsx-GSE36980-Unnamed_85
Caption: infection (Fig. 1a and Supplementary 1). Pathway Analysis of upregulated genes showed AGE-RAGE and p5**3**  Supplementary Information 3
Genes (19): ATP2A2 CALM1 CASD1 CELF2 COX6A1 DNAJB11 EXT2 FBXO9 MANBAL NAPA PKM PTEN PTP4A1 RABEP1 RNFT2 STAT5A STOX2 TFB2M VPS29

Column: 41598_2023_30892_MOESM3_ESM.xlsx-GSE36980-Unnamed_86
Caption: infection (Fig. 1a and Supplementary 1). Pathway Analysis of upregulated genes showed AGE-RAGE and p5**3**  Supplementary Information 3
Genes (18): CELF3 CTDSP1 DNAJC8 ELFN2 GNB1 HECTD4 HSPA12A IPO11 IRF2 NARS1 NDUFAF4 PLAA PTMA RAB22A RERG RUNDC3A SSNA1 TRIM23

Column: 41598_2023_30892_MOESM3_ESM.xlsx-GSE36980-Unnamed_87
Caption: infection (Fig. 1a and Supplementary 1). Pathway Analysis of upregulated genes showed AGE-RAGE and p5**3**  Supplementary Information 3
Genes (19): ANGPT1 CCT7 CELF4 CIDEC CNST DAGLB DISP2 DNAJC8 ELOC LARP1B MRPL4 NDUFAF5 PCID2 SSX2IP SUB1 TSG101 UBE2N USP27X ZIC2

Column: 41598_2023_30892_MOESM3_ESM.xlsx-GSE36980-Unnamed_88
Caption: infection (Fig. 1a and Supplementary 1). Pathway Analysis of upregulated genes showed AGE-RAGE and p5**3**  Supplementary Information 3
Genes (18): AASDHPPT ADCYAP1 ARV1 BCL2L2-PABPN1 DAGLB EIF4H FBXW11 GRB2 HTRA2 MAN1A1 MRPL2 NDUFB6 PRKCI PTEN RNFT2 SMARCA4 TTC39C UBE2O

Column: 41598_2023_30892_MOESM3_ESM.xlsx-GSE36980-Unnamed_89
Caption: infection (Fig. 1a and Supplementary 1). Pathway Analysis of upregulated genes showed AGE-RAGE and p5**3**  Supplementary Information 3
Genes (19): BCAS3 CCSER2 DHX9 DNAAF2 ENC1 MRPS12 OLFM3 PIK3CB PIP4P1 POLR2H PPM1H SPRYD3 SRF TIMM50 TTC1 TTC39B UBE2K UBE4A YWHAG

Column: 41598_2023_30892_MOESM3_ESM.xlsx-GSE36980-Unnamed_90
Caption: infection (Fig. 1a and Supplementary 1). Pathway Analysis of upregulated genes showed AGE-RAGE and p5**3**  Supplementary Information 3
Genes (19): ACTR1A ACTR3B CAMK2D COMMD2 EI24 ELFN2 FRAS1 GRB2 KLHL7 LASP1 NME1-NME2 PBXIP1 PER2 PRKCE RAD23A RNGTT SCG3 SDHC TBC1D9

Column: 41598_2023_30892_MOESM3_ESM.xlsx-GSE36980-Unnamed_91
Caption: infection (Fig. 1a and Supplementary 1). Pathway Analysis of upregulated genes showed AGE-RAGE and p5**3**  Supplementary Information 3
Genes (19): CCT4 DIPK1B ETV1 FEM1B GLRX OTUD5 OTUD6B PDHB PPM1A PPP1R13L RB1CC1 RCHY1 RNASEH1 SARAF SCG2 SHPK TRIM32 TTC5 WDR74

Column: 41598_2023_30892_MOESM3_ESM.xlsx-GSE36980-Unnamed_92
Caption: infection (Fig. 1a and Supplementary 1). Pathway Analysis of upregulated genes showed AGE-RAGE and p5**3**  Supplementary Information 3
Genes (19): CAAP1 CACYBP DIRAS2 EPC2 ERC2 ETF1 ETV5 FOXRED1 KNSTRN MAN1A1 MIEN1 MKRN1 MRPS15 NDUFAB1 PLAA PLCL2 RCHY1 RTN2 VEGFA

Column: 41598_2023_30892_MOESM3_ESM.xlsx-GSE36980-Unnamed_93
Caption: infection (Fig. 1a and Supplementary 1). Pathway Analysis of upregulated genes showed AGE-RAGE and p5**3**  Supplementary Information 3
Genes (19): ARMC6 DDX1 FKBP1A GFOD1 IMMT MAPK1 MKRN2 MRPS11 NARS1 OTUD5 PDHX RCN1 SMIM14 SRM TBC1D19 TFB2M TOP1 WASL ZNRF1

Column: 41598_2023_30892_MOESM3_ESM.xlsx-GSE36980-Unnamed_94
Caption: infection (Fig. 1a and Supplementary 1). Pathway Analysis of upregulated genes showed AGE-RAGE and p5**3**  Supplementary Information 3
Genes (19): ACTN1 ANO6 GFOD2 GRID1 HPCA LMBRD2 MAPK6 MIEN1 MRPS12 NARF NECAP1 PCID2 PRKDC SLC25A23 SLC25A4 SYP TSG101 TTC9 UBA2

Column: 41598_2023_30892_MOESM3_ESM.xlsx-GSE36980-Unnamed_95
Caption: infection (Fig. 1a and Supplementary 1). Pathway Analysis of upregulated genes showed AGE-RAGE and p5**3**  Supplementary Information 3
Genes (19): CFAP20 CLDN15 COX7C DDX1 EIF4H GAK KLHL8 NSG2 PRDM10 RAD23B RALB RAP1GDS1 SACM1L SEC22A TNRC6A TTC23 UBE2Z UBE4A VAPA

Column: 41598_2023_30892_MOESM3_ESM.xlsx-GSE36980-Unnamed_96
Caption: infection (Fig. 1a and Supplementary 1). Pathway Analysis of upregulated genes showed AGE-RAGE and p5**3**  Supplementary Information 3
Genes (19): ARFGEF2 BLOC1S6 FAM32A GAPDH HTRA2 INPP4A KHSRP LAMA1 NRG3 PTMA RAB14 RAB22A RNF6 SDHC SEZ6L2 SLC35B4 TTC3 TXNL1 USE1

Column: 41598_2023_30892_MOESM3_ESM.xlsx-GSE36980-Unnamed_97
Caption: infection (Fig. 1a and Supplementary 1). Pathway Analysis of upregulated genes showed AGE-RAGE and p5**3**  Supplementary Information 3
Genes (19): BNIP3 CPLX1 CRMP1 DHDDS FAM3C GALNT17 HOMER1 KGD4 LASP1 MCOLN1 NUDCD3 PLD3 PLEKHB2 PTMA RNF2 RNFT2 SH3GL1 TOP1 VAPB

Column: 41598_2023_30892_MOESM3_ESM.xlsx-GSE36980-Unnamed_98
Caption: infection (Fig. 1a and Supplementary 1). Pathway Analysis of upregulated genes showed AGE-RAGE and p5**3**  Supplementary Information 3
Genes (18): ACTR1A BRINP1 CLCN6 DNAJB11 EIF4A3 ELL2 GTF3C1 LMTK2 MKKS NAGK OXCT1 PTHLH SLC20A1 SLU7 ST6GALNAC5 SYT11 TMEM242 VDAC2

Column: 41598_2023_30892_MOESM3_ESM.xlsx-GSE36980-Unnamed_99
Caption: infection (Fig. 1a and Supplementary 1). Pathway Analysis of upregulated genes showed AGE-RAGE and p5**3**  Supplementary Information 3
Genes (18): ACTB ARFGEF1 ARL2BP LRTM2 MRTFA NAPB NDUFB6 NEURL2 NME1-NME2 NXPH1 PANK2 PGRMC2 PPIA PPP3CB SLC25A32 TBC1D25 VDAC1 WBP11

Column: 41598_2023_30892_MOESM3_ESM.xlsx-GSE36980-Unnamed_100
Caption: infection (Fig. 1a and Supplementary 1). Pathway Analysis of upregulated genes showed AGE-RAGE and p5**3**  Supplementary Information 3
Genes (19): ARFGEF2 ASH2L ATF7IP CDC26 ETV5 ISCA1 MGAT5 NDUFB3 PLAA PPIA PRCC RNASEH1 SDF2 SLC25A36 SSNA1 SYT5 TLN2 TRIM37 UTP23

Column: 41598_2023_30892_MOESM3_ESM.xlsx-GSE36980-Unnamed_101
Caption: infection (Fig. 1a and Supplementary 1). Pathway Analysis of upregulated genes showed AGE-RAGE and p5**3**  Supplementary Information 3
Genes (18): COX8A CXXC5 DEAF1 FITM2 GFOD2 GTPBP10 KRAS PANK3 RANBP2 SH2D2A SLC25A36 SMG7 SMUG1 SYT4 TBC1D13 TSG101 UBAP2L VCP

Column: 41598_2023_30892_MOESM3_ESM.xlsx-GSE36980-Unnamed_102
Caption: infection (Fig. 1a and Supplementary 1). Pathway Analysis of upregulated genes showed AGE-RAGE and p5**3**  Supplementary Information 3
Genes (18): ATP5PF ATP6V1E1 BDNF CACYBP CCNF EIF4A3 FOXRED1 KRAS MANBAL NAPG NCKAP1 PPM1E RALA SEL1L SUPT5H TIMM50 VEGFA WDR44

Column: 41598_2023_30892_MOESM3_ESM.xlsx-GSE36980-Unnamed_103
Caption: infection (Fig. 1a and Supplementary 1). Pathway Analysis of upregulated genes showed AGE-RAGE and p5**3**  Supplementary Information 3
Genes (18): ARPC5L ATP6V1E1 CAND1 CDC42 CLPB FKBP1A GBA2 GNB1 MKRN1 PCDH19 RNASEH1 RTN4 SPA17 SPRYD7 SRM SYNJ1 SYP UBL3

Column: 41598_2023_30892_MOESM3_ESM.xlsx-GSE36980-Unnamed_104
Caption: infection (Fig. 1a and Supplementary 1). Pathway Analysis of upregulated genes showed AGE-RAGE and p5**3**  Supplementary Information 3
Genes (18): ARL15 ATP2A2 CAMTA1 CAPZA2 EFR3A FAM32A GJA1 GLS IMP4 INPP5A PDCL3 PHF14 SLITRK1 TIMM8B UBE2H UBE2N UBQLN1 WDR38

Column: 41598_2023_30892_MOESM3_ESM.xlsx-GSE36980-Unnamed_105
Caption: infection (Fig. 1a and Supplementary 1). Pathway Analysis of upregulated genes showed AGE-RAGE and p5**3**  Supplementary Information 3
Genes (18): AFAP1 CDC37L1 DNAL4 FAM78B FGF12 HOMER3 KLHL7 METTL1 MKRN2 PDHA1 PPA1 PTMA RPL18A SLIRP TMEM121B TOMM20 WDR36 YWHAH

Column: 41598_2023_30892_MOESM3_ESM.xlsx-GSE36980-Unnamed_106
Caption: infection (Fig. 1a and Supplementary 1). Pathway Analysis of upregulated genes showed AGE-RAGE and p5**3**  Supplementary Information 3
Genes (18): DKK1 EXOC8 GET4 IMP4 LRP11 MANBAL MICAL2 MTR NAPB NDUFA6 OGFOD1 PCDH1 PRKCE SUB1 TATDN2 TTC3 UBA2 VPS29

Column: 41598_2023_30892_MOESM3_ESM.xlsx-GSE36980-Unnamed_107
Caption: infection (Fig. 1a and Supplementary 1). Pathway Analysis of upregulated genes showed AGE-RAGE and p5**3**  Supplementary Information 3
Genes (16): ATG12 CD2BP2 CNST DPP10 ETV5 ID3 MAP1B MRPS35 NIPAL3 OTUD5 PALM TNFAIP1 TRIB1 TRIM44 TXNL1 UBE2W

Column: 41598_2023_30892_MOESM3_ESM.xlsx-GSE36980-Unnamed_108
Caption: infection (Fig. 1a and Supplementary 1). Pathway Analysis of upregulated genes showed AGE-RAGE and p5**3**  Supplementary Information 3
Genes (18): ADCY9 CAVIN1 CDC5L DHX9 DPF1 EEF1AKMT3 GORASP2 KGD4 L3MBTL3 LINGO2 LRPAP1 NARF PCSK2 SNAP25 UBE2S USE1 WDR74 YWHAQ

Column: 41598_2023_30892_MOESM3_ESM.xlsx-GSE36980-Unnamed_109
Caption: infection (Fig. 1a and Supplementary 1). Pathway Analysis of upregulated genes showed AGE-RAGE and p5**3**  Supplementary Information 3
Genes (18): ATP6AP1 CNRIP1 COMMD8 HCFC1 IL12A LINGO1 NECAP1 NEDD4L NLK PPP1R2 PRDM4 PTPRT RALA SSNA1 TMEM223 TMEM237 TMX3 WDR82

Column: 41598_2023_30892_MOESM3_ESM.xlsx-GSE36980-Unnamed_110
Caption: infection (Fig. 1a and Supplementary 1). Pathway Analysis of upregulated genes showed AGE-RAGE and p5**3**  Supplementary Information 3
Genes (18): ANAPC13 CELF3 COMMD9 COX6A1 FXR2 FZD3 KCNJ6 MRTFA NAGK PAIP2 PDPK1 PNMA1 RNF7 SLC44A5 TBC1D22B TBL1XR1 UBE2T WDR82

Column: 41598_2023_30892_MOESM3_ESM.xlsx-GSE36980-Unnamed_111
Caption: infection (Fig. 1a and Supplementary 1). Pathway Analysis of upregulated genes showed AGE-RAGE and p5**3**  Supplementary Information 3
Genes (18): ARFGEF1 CELF4 EIF3I ELOA EPN1 ETV5 GNPTAB LRPAP1 NEU1 PAIP1 PDK1 PHC1 RTN3 SLC12A5 SNX2 TENM2 UBE2N VPS25

Column: 41598_2023_30892_MOESM3_ESM.xlsx-GSE36980-Unnamed_112
Caption: infection (Fig. 1a and Supplementary 1). Pathway Analysis of upregulated genes showed AGE-RAGE and p5**3**  Supplementary Information 3
Genes (18): CEP76 DHX33 EIF4A2 FBLL1 GALNT6 GATC GEN1 H3-3B MAPK8IP3 NDRG3 PCDH8 PEX19 PJA2 PRKDC SCN3A TENM4 TTI1 ZMYND19

Column: 41598_2023_30892_MOESM3_ESM.xlsx-GSE36980-Unnamed_113
Caption: infection (Fig. 1a and Supplementary 1). Pathway Analysis of upregulated genes showed AGE-RAGE and p5**3**  Supplementary Information 3
Genes (18): AHCYL1 ATP6V0A1 CREB3 DNAH14 ELAVL3 ELP5 HTR5A MFSD12 NDFIP2 NDUFB10 PRDM10 PTPRJ RER1 SDHB TNFAIP1 TSLIG3A TTC1 ZNF706

Column: 41598_2023_30892_MOESM3_ESM.xlsx-GSE36980-Unnamed_114
Caption: infection (Fig. 1a and Supplementary 1). Pathway Analysis of upregulated genes showed AGE-RAGE and p5**3**  Supplementary Information 3
Genes (18): ATP6AP2 BLOC1S6 BOP1 CCNF CD3E DHDDS ELL2 ENO1 INPP4A MYO16 NDFIP1 NDUFC2-KCTD14 NDUFS8 NEU1 OTUB1 SLC1A5 TRAP1 UNC80

Column: 41598_2023_30892_MOESM3_ESM.xlsx-GSE36980-Unnamed_115
Caption: infection (Fig. 1a and Supplementary 1). Pathway Analysis of upregulated genes showed AGE-RAGE and p5**3**  Supplementary Information 3
Genes (17): BLOC1S2 CALB1 CDK14 DCAF5 DTX4 EIF4A3 EPN1 ICMT IPO7 OTUB2 RALA RRAGC SIPA1L2 TBC1D24 TFAP4 TTC39B XRCC6

Column: 41598_2023_30892_MOESM3_ESM.xlsx-GSE36980-Unnamed_116
Caption: infection (Fig. 1a and Supplementary 1). Pathway Analysis of upregulated genes showed AGE-RAGE and p5**3**  Supplementary Information 3
Genes (17): ACTB ATP6V1C1 CFL1 DCAF6 DDX24 GDAP1L1 HOMER1 NDUFAB1 NELL2 RNF6 SH3RF1 SMG7 SS18L2 ST3GAL3 TBC1D25 TTI1 ZFP36L2

Column: 41598_2023_30892_MOESM3_ESM.xlsx-GSE36980-Unnamed_117
Caption: infection (Fig. 1a and Supplementary 1). Pathway Analysis of upregulated genes showed AGE-RAGE and p5**3**  Supplementary Information 3
Genes (17): ARL14EP CARS1 CYTH2 DNAAF2 EPB41L4B MAP2K1 NDUFAF5 NELL1 PHC3 PPIA RNF7 STAM TMEM242 UBL3 VDAC3 VWC2L ZDHHC4

Column: 41598_2023_30892_MOESM3_ESM.xlsx-GSE36980-Unnamed_118
Caption: infection (Fig. 1a and Supplementary 1). Pathway Analysis of upregulated genes showed AGE-RAGE and p5**3**  Supplementary Information 3
Genes (17): CAMSAP2 CSRP1 EFR3A EIF3M ENC1 FBXL2 GNG3 KCTD11 MCAT NARF PARP14 PLD3 PRLHR RAB40B SEH1L UBR3 WDR47

Column: 41598_2023_30892_MOESM3_ESM.xlsx-GSE36980-Unnamed_119
Caption: infection (Fig. 1a and Supplementary 1). Pathway Analysis of upregulated genes showed AGE-RAGE and p5**3**  Supplementary Information 3
Genes (18): ANKRD6 CAND1 CNGA3 CTBP1 CYTH2 DROSHA EFNB2 ELL2 EXT2 GRK5 HERC2 KIFC3 MOCS2 PTPRS SNRK UBE3C ULK1 ZNF783

Column: 41598_2023_30892_MOESM3_ESM.xlsx-GSE36980-Unnamed_120
Caption: infection (Fig. 1a and Supplementary 1). Pathway Analysis of upregulated genes showed AGE-RAGE and p5**3**  Supplementary Information 3
Genes (18): AHNAK ARL2BP CAND1 CCNL2 CCSER2 DHRS7B EDN1 HSPA4L MOCS3 OSBPL8 PAK1IP1 RAB40C RPP14 SST SVOP TACO1 TRIB1 UBB

Column: 41598_2023_30892_MOESM3_ESM.xlsx-GSE36980-Unnamed_121
Caption: infection (Fig. 1a and Supplementary 1). Pathway Analysis of upregulated genes showed AGE-RAGE and p5**3**  Supplementary Information 3
Genes (18): AKIRIN1 CCDC124 CCNL1 CHM COQ10B DROSHA ID3 PLEKHB2 PPP1R2 PPP3R1 PRMT8 RPP14 STX1A TIMM8B UBD UBE2T UBE3A VSTM2L

Column: 41598_2023_30892_MOESM3_ESM.xlsx-GSE36980-Unnamed_122
Caption: infection (Fig. 1a and Supplementary 1). Pathway Analysis of upregulated genes showed AGE-RAGE and p5**3**  Supplementary Information 3
Genes (18): ASH2L ATXN7L3 CARM1 CHN2 COPS3 CPNE4 DCUN1D5 ERCC2 GRB2 LDHA MKRN1 NCOR2 NDUFV1 RAB22A SEZ6L SMUG1 SORCS3 UBE2Z

Column: 41598_2023_30892_MOESM3_ESM.xlsx-GSE36980-Unnamed_123
Caption: infection (Fig. 1a and Supplementary 1). Pathway Analysis of upregulated genes showed AGE-RAGE and p5**3**  Supplementary Information 3
Genes (17): ASB6 CCNF CDK17 CKB COPS5 COX6A1 DPY30 ENTPD6 IPO11 MYCBP2 NUDCD3 PACS1 SH3KBP1 SLIRP SMG7 VGF ZC3H15

Column: 41598_2023_30892_MOESM3_ESM.xlsx-GSE36980-Unnamed_124
Caption: infection (Fig. 1a and Supplementary 1). Pathway Analysis of upregulated genes showed AGE-RAGE and p5**3**  Supplementary Information 3
Genes (18): ARHGEF3 ARPC5L ATP6V1B2 CCNC CDC34 CEP63 CROT ENC1 EPRS1 GPATCH4 HOMER1 MYL12B NARS1 RB1CC1 RPRM SMAD6 SYNJ1 UBL5

Column: 41598_2023_30892_MOESM3_ESM.xlsx-GSE36980-Unnamed_125
Caption: infection (Fig. 1a and Supplementary 1). Pathway Analysis of upregulated genes showed AGE-RAGE and p5**3**  Supplementary Information 3
Genes (16): BLCAP CD2BP2 COPS2 CYCS EFR3A ENO1 GPATCH4 H3-3B INA MRTFB RARS1 SDHC SLC20A1 SLC49A4 WDR26 ZNF706

Column: 41598_2023_30892_MOESM3_ESM.xlsx-GSE36980-Unnamed_126
Caption: infection (Fig. 1a and Supplementary 1). Pathway Analysis of upregulated genes showed AGE-RAGE and p5**3**  Supplementary Information 3
Genes (17): ABCD2 CDK5RAP2 CNTNAP5 COPS8 DLAT ELL2 EPC2 N4BP1 PHAX PPP1R2 PREB PRICKLE2 RER1 RLIM SDHB TMEM150A UBL7

Column: 41598_2023_30892_MOESM3_ESM.xlsx-GSE36980-Unnamed_127
Caption: infection (Fig. 1a and Supplementary 1). Pathway Analysis of upregulated genes showed AGE-RAGE and p5**3**  Supplementary Information 3
Genes (18): ACAD9 ATP6V0A1 BMPR2 CCNL1 CDH6 CNST DEDD GFOD2 GLS MAP4K1 NIM1K PAK1 PLAA TRIB1 VMA12 VPS18 WDR36 YWHAB

Column: 41598_2023_30892_MOESM3_ESM.xlsx-GSE36980-Unnamed_128
Caption: infection (Fig. 1a and Supplementary 1). Pathway Analysis of upregulated genes showed AGE-RAGE and p5**3**  Supplementary Information 3
Genes (17): ACTR3B CALN1 CNST DNAAF2 HSPB8 IZUMO4 MRPS2 PPIA PPM1L RNF8 SS18L2 TLE1 TPI1 WDR47 WDR74 XPO7 YTHDF2

Column: 41598_2023_30892_MOESM3_ESM.xlsx-GSE36980-Unnamed_129
Caption: infection (Fig. 1a and Supplementary 1). Pathway Analysis of upregulated genes showed AGE-RAGE and p5**3**  Supplementary Information 3
Genes (18): AP2B1 CACYBP COMMD7 CREB3L4 CYTH2 DDX1 DDX10 DNAJC7 DPY30 EAF1 EPHA4 EXOC8 GPR132 GSPT1 GSR NRXN1 USP5 WDR74

Column: 41598_2023_30892_MOESM3_ESM.xlsx-GSE36980-Unnamed_130
Caption: infection (Fig. 1a and Supplementary 1). Pathway Analysis of upregulated genes showed AGE-RAGE and p5**3**  Supplementary Information 3
Genes (18): ARMCX1 CASP8 CRMP1 DEF6 EXOC7 GTPBP8 HTRA2 KCTD13 KLHDC8B KNSTRN LANCL2 MIOS RAP2A RPP14 TJP2 TTBK2 VPS35 ZDHHC17

Column: 41598_2023_30892_MOESM3_ESM.xlsx-GSE36980-Unnamed_131
Caption: infection (Fig. 1a and Supplementary 1). Pathway Analysis of upregulated genes showed AGE-RAGE and p5**3**  Supplementary Information 3
Genes (17): ACOT8 ATP5F1B GALNT18 GTPBP4 HYCC2 MCM4 MICU1 NUTF2 PARP14 PLD3 PPM1E RAP2A STX1A TIMM8B TMEM229B TSSK3 YWHAG

Column: 41598_2023_30892_MOESM3_ESM.xlsx-GSE36980-Unnamed_132
Caption: infection (Fig. 1a and Supplementary 1). Pathway Analysis of upregulated genes showed AGE-RAGE and p5**3**  Supplementary Information 3
Genes (16): ABLIM2 ANAPC15 ATG12 BAP1 CMIP DHX33 HDAC2 MRTFB PGBD5 PLXNA2 PTMA RAD51C TIMM8A TLE5 TMEM242 VKORC1L1

Column: 41598_2023_30892_MOESM3_ESM.xlsx-GSE36980-Unnamed_133
Caption: infection (Fig. 1a and Supplementary 1). Pathway Analysis of upregulated genes showed AGE-RAGE and p5**3**  Supplementary Information 3
Genes (18): BNIP3 CSF1 DENND10 DVL2 ETS2 EXOC5 FICD GNG4 HCFC1 MKKS NAPA NEU1 SLU7 ST8SIA5 TIMM50 TUBB2A VPS25 VPS4A

Column: 41598_2023_30892_MOESM3_ESM.xlsx-GSE36980-Unnamed_134
Caption: infection (Fig. 1a and Supplementary 1). Pathway Analysis of upregulated genes showed AGE-RAGE and p5**3**  Supplementary Information 3
Genes (16): ANAPC15 ARL14EP BMPER ERCC2 EXOSC5 JAGN1 NAPA NOD1 PAK1IP1 PROS1 SARAF SCN3B SLITRK1 SRGAP3 TMEM245 WDR26

Column: 41598_2023_30892_MOESM3_ESM.xlsx-GSE36980-Unnamed_135
Caption: infection (Fig. 1a and Supplementary 1). Pathway Analysis of upregulated genes showed AGE-RAGE and p5**3**  Supplementary Information 3
Genes (18): ARPP19 EXOC5 GPD1L HECTD1 NAA30 NRCAM OLA1 PPP1R2 PRKDC RAB11FIP4 SELENOI SKIL SLC43A2 TM7SF3 TMEM121B UBE2G1 XRCC6 YARS1

Column: 41598_2023_30892_MOESM3_ESM.xlsx-GSE36980-Unnamed_136
Caption: infection (Fig. 1a and Supplementary 1). Pathway Analysis of upregulated genes showed AGE-RAGE and p5**3**  Supplementary Information 3
Genes (18): ARPP19 ASNS BLOC1S6 DNAJB9 FAM216A GATC GPR137C IGSF9B IPO11 KGD4 LRRN3 PDE6D PPP1R7 SENP2 TFAP4 TTC7B UBE2W WASL

Column: 41598_2023_30892_MOESM3_ESM.xlsx-GSE36980-Unnamed_137
Caption: infection (Fig. 1a and Supplementary 1). Pathway Analysis of upregulated genes showed AGE-RAGE and p5**3**  Supplementary Information 3
Genes (16): AARS1 ARV1 BLOC1S6 CACNG2 CCNG2 DAB1 DNAJA1 ELMO1 FAM78B HIRA NPEPPS PAIP1 RNF145 RRS1 UBE2S WIPF2

Column: 41598_2023_30892_MOESM3_ESM.xlsx-GSE36980-Unnamed_138
Caption: infection (Fig. 1a and Supplementary 1). Pathway Analysis of upregulated genes showed AGE-RAGE and p5**3**  Supplementary Information 3
Genes (18): CACNG3 CHRAC1 CNST COP1 DCTN6 DRG1 ELP3 ENSA GNB1 IQSEC1 KIF1B LDHA MPC2 NAA50 PPP1R11 RNF182 SLC1A1 TTC3

Column: 41598_2023_30892_MOESM3_ESM.xlsx-GSE36980-Unnamed_139
Caption: infection (Fig. 1a and Supplementary 1). Pathway Analysis of upregulated genes showed AGE-RAGE and p5**3**  Supplementary Information 3
Genes (17): AP1S1 ARL14EP CAMK2D CCNYL1 CEP68 CFL1 CLVS1 DGKE ELP5 GIT1 HOMER1 MKRN1 PAK1IP1 PHACTR1 PNPLA8 PXN ST8SIA3

Column: 41598_2023_30892_MOESM3_ESM.xlsx-GSE36980-Unnamed_140
Caption: infection (Fig. 1a and Supplementary 1). Pathway Analysis of upregulated genes showed AGE-RAGE and p5**3**  Supplementary Information 3
Genes (18): ASAP1 CACNA1C CALM1 CCDC34 GTF2B IZUMO4 KCMF1 NARF PCDH8 PLEKHA3 PRELID1 PTPRN SELENOI SLC35B4 TCP1 TPMT UBE2N VPS35

Column: 41598_2023_30892_MOESM3_ESM.xlsx-GSE36980-Unnamed_141
Caption: infection (Fig. 1a and Supplementary 1). Pathway Analysis of upregulated genes showed AGE-RAGE and p5**3**  Supplementary Information 3
Genes (18): CADPS DDX10 DNAJC6 GTF2B HOMER1 MAP2K4 MMD MRPS12 NDRG1 NDUFC2-KCTD14 NIPAL3 OGDHL PCSK2 RMDN3 TFAP4 TMEM160 TOB1 UBE2O

Column: 41598_2023_30892_MOESM3_ESM.xlsx-GSE36980-Unnamed_142
Caption: infection (Fig. 1a and Supplementary 1). Pathway Analysis of upregulated genes showed AGE-RAGE and p5**3**  Supplementary Information 3
Genes (17): AP2A1 ARFIP2 CACNA1E CSNK1G3 ELL2 FBXL16 GALNT6 GTPBP8 IPO7 KHSRP MCAT NPEPPS PTPRT SYP TTC3 TTL UBE2K

Column: 41598_2023_30892_MOESM3_ESM.xlsx-GSE36980-Unnamed_143
Caption: infection (Fig. 1a and Supplementary 1). Pathway Analysis of upregulated genes showed AGE-RAGE and p5**3**  Supplementary Information 3
Genes (18): ASH2L CDH23 COMMD7 CUEDC2 FARSA FGF9 GET3 HCFC1 HDAC9 HTR5A IPO9 KRAS LIAS PTMS SH3GL1 SUPT16H TACO1 TMEM151A

Column: 41598_2023_30892_MOESM3_ESM.xlsx-GSE36980-Unnamed_144
Caption: infection (Fig. 1a and Supplementary 1). Pathway Analysis of upregulated genes showed AGE-RAGE and p5**3**  Supplementary Information 3
Genes (18): ARMC6 CAMTA1 CFL1 DNAJB6 GDAP1 ITFG1 LMAN2 MOCS3 MPC2 NUDCD3 PCID2 PCSK1 STRIP1 TATDN2 TSLIG3A UBL3 USE1 USP7

Column: 41598_2023_30892_MOESM3_ESM.xlsx-GSE36980-Unnamed_145
Caption: infection (Fig. 1a and Supplementary 1). Pathway Analysis of upregulated genes showed AGE-RAGE and p5**3**  Supplementary Information 3
Genes (17): ACTR1A ASIC2 CACNG3 CCND2 HS3ST2 LMTK2 MAP2K1 MAP2K4 PHF23 PPP1R7 PTPRN SCFD1 TERF2 TMEM223 USP7 VPS28 ZDHHC14

Column: 41598_2023_30892_MOESM3_ESM.xlsx-GSE36980-Unnamed_146
Caption: infection (Fig. 1a and Supplementary 1). Pathway Analysis of upregulated genes showed AGE-RAGE and p5**3**  Supplementary Information 3
Genes (17): ANKRD54 COQ10B GARIN4 GET4 KLF2 LEMD3 LMO4 MAP1LC3A PI4K2A PITPNM1 RAB5B SDHC SLC35E2B SLC7A14 SMG7 SST USP7

Column: 41598_2023_30892_MOESM3_ESM.xlsx-GSE36980-Unnamed_147
Caption: infection (Fig. 1a and Supplementary 1). Pathway Analysis of upregulated genes showed AGE-RAGE and p5**3**  Supplementary Information 3
Genes (17): ANAPC13 ANKRD11 ARL6IP5 DHDDS FKBP4 KCNK3 MAP2K1 MIMS1 MKKS NCS1 OCRL OTUD6B PTMA SLC35E1 UBL5 WSCD2 YTHDF2

Column: 41598_2023_30892_MOESM3_ESM.xlsx-GSE36980-Unnamed_148
Caption: infection (Fig. 1a and Supplementary 1). Pathway Analysis of upregulated genes showed AGE-RAGE and p5**3**  Supplementary Information 3
Genes (17): ATP6AP1 ATP6V0C CBX3 ENC1 FIG4 HCN1 KLC1 LEMD3 LRPAP1 PDIA6 PDK1 RAB5B RARS1 RPS28 SHPK SIKE1 ZNRD2

Column: 41598_2023_30892_MOESM3_ESM.xlsx-GSE36980-Unnamed_149
Caption: infection (Fig. 1a and Supplementary 1). Pathway Analysis of upregulated genes showed AGE-RAGE and p5**3**  Supplementary Information 3
Genes (15): CD109 GIT1 GNAO1 KIF1B KLHL12 MORF4L2 NFIA PDPK1 RAB6A RPS20 SEH1L SLC43A2 TBL1XR1 TUBB2A UBL7

Column: 41598_2023_30892_MOESM3_ESM.xlsx-GSE36980-Unnamed_150
Caption: infection (Fig. 1a and Supplementary 1). Pathway Analysis of upregulated genes showed AGE-RAGE and p5**3**  Supplementary Information 3
Genes (16): ARIH1 CTBP1 DLG2 OSBPL8 PCYOX1L PRPF3 RPAIN RRAGD SLC32A1 SLC35D4 TCP1 TTI1 UBR3 UQCR11 WDR36 WDTC1
